Paper: PMC7933252 (part 3 of 4)
Source: Rummagene, which extracts columns of genes from supplementary tables. Genes are given as human symbols even where the study used another organism, and not in the table's order.

Column: 41598_2021_84350_MOESM7_ESM.xlsx-4443-Unnamed_4
Caption: miRNAs from Table 3. Target genes of these miRNAs are provided as Supplementary Tables **2a**  Supplementary Table 2a
Genes (933): A1CF, ABCC12, ABL2, ACAN, ACBD7, ACER3, ACP3, ACVR1B, ADAM15, ADAMTS17, ADAMTSL5, ADARB2, ADCK1, ADCY1, ADIG, ADIPOQ, AFF3, AGPAT4, AGT, AK4, AKR1C2, AKT1, ALDH18A1, ALDH3B2, ALDH7A1, ALDOB, ALX3, ALX4, AMBRA1, AMER2, AMOT, ANAPC16, ANGEL1, ANGPT4, ANKRD42, ANP32E, APOBEC3C, APOBEC3F, APPBP2, AR, ARHGAP30, ARHGAP31, ARHGAP32, ARL10, ARL17A, ARL4C, ARLN, ARMC5, ARMH3, ARRDC3, ARSA, ASB16, ATG12, ATG14, ATG16L1, ATP2A2, ATP2B2, ATP6V0D2, ATP6V0E1, ATP6V1C1, ATP7B, ATRNL1, ATRX, ATXN7L3, AXIN1, B3GALT1, BAK1, BBX, BCAM, BCKDK, BCL11A, BCL2L13, BEGAIN, BET1L, BIN3, BMP8A, BNC2, BNIP2, BTBD7, BTN2A2, C1QTNF9, C1QTNF9B, C1orf198, C1orf74, C2orf66, C2orf68, C3orf70, C5orf63, C6orf132, CA13, CACNA2D4, CACNB1, CACUL1, CALCR, CALN1, CALR, CAMK1D, CAMK1G, CAMKK1, CAP2, CAPNS1, CAPZB, CARM1, CASTOR2, CBX6, CCDC121, CCDC34, CCDC9B, CCER2, CCN4, CD209, CD274, CD300LF, CD34, CD74, CD96, CDH24, CDH5, CDK12, CDK2AP1, CDRT4, CDV3, CENPP, CERS1, CFLAR, CHD6, CHRDL1, CHRNB2, CHST2, CIAO1, CKMT1A, CKMT1B, CLCN2, CLCN7, CLDN18, CLEC3A, CLEC4G, CLEC4M, CLIC6, CLMN, CLTCL1, CMA1, CNP, CNTD1, CNTNAP1, CNTNAP2, COA8, COL23A1, COL4A3, COL5A1, COPS2, COX10, COX15, COX18, COX4I1, COX6B2, COXFA4, CPNE6, CREB1, CREB5, CREBZF, CRELD1, CSNK1G3, CTDSPL, CTIF, CTTNBP2NL, CUL2, CUX1, CUX2, CYP20A1, CYP2C19, CYP8B1, DAG1, DBF4B, DBR1, DBT, DCUN1D1, DCUN1D5, DDX17, DDX6, DEFB132, DEPDC5, DGCR8, DGKA, DGKB, DGKE, DGKK, DGKQ, DHCR24, DIAPH1, DIPK2B, DIRAS2, DLAT, DLEU7, DLGAP1, DLL4, DMTN, DNAI2, DND1, DOT1L, DPP6, DUSP22, DVL3, DZIP1, DZIP3, E2F3, EBF3, ECE1, EDIL3, EDN2, EEF1AKMT3, EEF2KMT, EFCAB14, EFHC1, EHD4, EIF2AK3, EIF2B3, EIF4E2, EIF4EBP1, EIF4G3, ELP1, EMP2, ENPP6, ENTPD1, ENY2, EPHB2, EPN2, ERBB4, ERC1, ERLIN2, ERVH48-1, ESYT1, ETFBKMT, ETNK2, EVC, EXOC6B, EXOG, EXOSC2, EXOSC5, EXOSC6, F2RL2, FAM120A, FAM120C, FAM168B, FAM171B, FAM194C, FAM222A, FAM43B, FAS, FBLN1, FBXO42, FBXW8, FECH, FER1L6, FGFBP3, FGFR3, FHIP1A, FHL3, FICD, FKBP1A, FKBP4, FKBP5, FMNL3, FMO2, FNTB, FOSL1, FOXP4, FRYL, FTMT, FUBP3, FXN, GAB2, GABRA3, GALK1, GALNT10, GAS7, GASK1B, GATAD2A, GCLM, GDF11, GFOD1, GFRAL, GGCX, GIMAP1-GIMAP5, GIMAP5, GINS4, GIPC1, GIT2, GJA3, GJB2, GLI3, GLIPR1, GLIS3, GLP1R, GLT1D1, GNAO1, GNPDA1, GOLGA6L1, GOLGA6L6, GOLGA7B, GPR171, GPRASP3, GPX3, GRAPL, GREB1, GRIP2, GRM4, GRSF1, GTPBP1, GUCY1A2, GVQW3, H6PD, HABP2, HBP1, HDAC11, HECTD3, HECTD4, HEPACAM, HHAT, HHIPL1, HIF1AN, HIF3A, HIP1, HIPK2, HIRIP3, HK1, HLA-DPB1, HLA-E, HOXA9, HR, HSPA6, HSPB7, HTR3E, HYAL4, IDI2, IDO2, IFT80, IGFBP5, IL12RB2, IL1RN, ILF3, IMMP2L, IMPDH1, ING4, INSYN1, IQSEC3, IRAK1, ISCA2, ITGA2B, ITPRID2, ITSN2, JUP, KAT6A, KAT7, KAZN, KBTBD2, KCNB1, KCNC4, KCNIP1, KCNIP3, KCNS1, KCTD15, KCTD2, KDM2A, KDM4E, KIAA0930, KIAA1671, KIF1A, KIF1B, KIF24, KIRREL2, KLF13, KLF6, KLHL20, KLHL29, KLHL3, KLHL30, KNDC1, KPNA3, KPRP, KREMEN1, KRT6A, KRT6C, KRT73, KRT77, KRTAP4-12, KRTAP4-2, KRTAP4-4, L3MBTL2, LAPTM5, LARP1, LARP4B, LDB1, LDHAL6A, LDLR, LDLRAD3, LEMD2, LEPROTL1, LETM1, LIX1L, LMX1B, LPO, LRFN4, LRP6, LRRC15, LRRC20, LRRC25, LRRC59, LRRC8C, LTA, LTB4R2, LTBP2, LYVE1, LYZL6, LZTR1, M1AP, M6PR, MACO1, MACROH2A2, MAML3, MAP3K8, MAPK15, MAPK8, MAPKBP1, MAST3, MATCAP2, MCAM, MCCC2, MCHR1, MDM2, MED20, MEIS3, MEP1A, METTL8, MFAP3L, MFAP4, MFHAS1, MFN1, MGST2, MINDY4, MITF, MLLT1, MLXIP, MMP11, MMP8, MOB3A, MOB3C, MOBP, MOGAT3, MON1A, MPI, MR1, MRPL30, MRPL42, MRPS21, MTA2, MTCL2, MTCL3, MTF1, MTHFR, MTM1, MTMR7, MTUS1, MUC13, MUL1, MYADM, MYBBP1A, MYBPHL, MYH14, MYO1A, MYO1E, N4BP3, NAA60, NABP1, NACC2, NANOGNB, NBPF1, NBPF11, NBPF12, NBPF14, NBPF15, NBPF20, NBPF3, NBPF4, NBPF8, NBPF9, NCAPH, NCOA1, NCOA2, NCOA4, NDEL1, NDST1, NDUFA2, NDUFC2-KCTD14, NECAB3, NECTIN4, NEFL, NF2, NFASC, NFIA, NHLRC4, NIBAN3, NIT2, NKAIN1, NKD1, NMD3, NMT2, NOD1, NOG, NONO, NOS1, NOVA2, NPPC, NR6A1, NRIP3, NRP1, NT5E, NTRK2, NTRK3, NUCB1, NUDT4, ONECUT2, OPA1, OR11A1, ORAI2, P2RY1, P2RY2, P2RY8, PACSIN1, PAIP2B, PAPPA, PAQR8, PARD3B, PATZ1, PAX2, PAX3, PAX5, PAX7, PBOV1, PBX1, PCBP4, PCDH7, PCDHB11, PCGF3, PCIF1, PCK1, PCLO, PCNT, PCSK5, PCSK7, PDE1B, PDE1C, PDE4B, PDHA1, PDS5A, PEG10, PFKFB3, PGLYRP4, PGR, PHC2, PHF21A, PIANP, PIK3C2B, PIK3CD, PIP5K1A, PIP5K1C, PIRT, PKIA, PKNOX2, PLA2G2D, PLAGL2, PLCL1, PLEC, PLEKHG4B, PLET1, PLOD1, PLPP5, PLXDC1, PLXNA2, PLXNA4, PML, PMM2, PMP2, PMP22, PODN, POTEF, POTEM, POU2F2, POU3F3, PPARA, PPARGC1B, PPL, PPM1A, PPME1, PPP1R13B, PPP1R16B, PPP2R1B, PRDX2, PREX2, PRKAA2, PRKAG1, PRKCA, PRKCE, PRLR, PRMT2, PRPS2, PRR3, PRRG3, PRRT1, PRSS22, PRY, PRY2, PSG1, PSG4, PSG7, PSG8, PSMD8, PTGIS, PTPN14, PTPN3, PTPN7, PTPRJ, PUM1, PURB, PVRIG, PYROXD2, QRICH1, RAB11FIP4, RAB12, RAB17, RAB2B, RAB38, RAB39A, RABEP2, RALGAPA2, RANBP17, RANGAP1, RAP1GAP2, RARB, RASA2, RASSF2, RASSF4, RBBP5, RBFOX2, RBM18, RBM20, RBMS2, RC3H1, REL, RELCH, RERG, RFESD, RFLNB, RGS7, RGSL1, RHD, RHOBTB2, RIMS3, RIPK3, RMI1, RNASEH2C, RNF169, RNF213, RNF4, RORA, RPL23A, RPL27A, RSBN1, RUNDC3B, RUSC2, RXRB, S100A7A, S100B, SALL2, SAMD12, SAMD9, SARM1, SASH3, SATL1, SBK1, SBNO1, SCAI, SCAMP4, SCGB2B2, SCN1B, SCN4A, SCN8A, SCP2, SEC14L2, SEC16B, SEL1L, SEMA5A, SERF2, SERPINA6, SERTAD2, SERTM1, SETD5, SGSM1, SH2D3C, SH2D4A, SH3BP2, SH3RF2, SH3TC2, SHC3, SHISA6, SHISA9, SHISAL1, SIRPB1, SIRPB2, SIX5, SLAMF6, SLAMF8, SLC12A3, SLC13A5, SLC16A14, SLC25A35, SLC25A36, SLC25A48, SLC27A4, SLC30A2, SLC30A8, SLC35C1, SLC38A1, SLC38A10, SLC41A1, SLC43A2, SLC45A4, SLC46A1, SLC46A3, SLC5A5, SLC6A11, SLC6A15, SLC7A5, SLC9A5, SLMAP, SLTM, SLX4, SMARCA5, SMARCC2, SMLR1, SMO, SMPD3, SNPH, SNX21, SOCS3, SOX13, SPAG17, SPATA31H1, SPC24, SPIB, SPOCK2, SPOUT1, SPRED2, SREBF1, SRL, SSC4D, ST14, ST3GAL1, ST3GAL2, ST8SIA2, STARD4, STC1, STK32C, STK38, STOM, STOML2, STON2, STOX2, STPG1, STRADB, STX17, STX1A, STXBP1, SUMF2, SUPT16H, SVEP1, SYDE1, SYNE3, SYNJ1, SYT1, SYT2, SYT7, SZT2, TACC1, TACR3, TAF11, TANC1, TAPBP, TBC1D12, TBCEL, TBR1, TCF21, TCHH, TEAD3, TESMIN, TESPA1, TEX48, TFRC, TGFA, TGFB2, TGM2, TGM4, THBS1, THRB, THTPA, THY1, TIMM10B, TIMP2, TIPE3, TLN2, TMC8, TMED7, TMEM100, TMEM135, TMEM170A, TMEM214, TMEM25, TMEM26, TMEM63C, TMEM87A, TMEM95, TMOD2, TMPRSS4, TMT1B, TNFSF4, TNFSF8, TNFSF9, TNNC1, TNS1, TP53I11, TPRA1, TRA2B, TRABD2B, TRAF1, TRAF4, TRAF7, TRAPPC2, TRIM13, TRIM41, TRIM66, TRIM67, TRIOBP, TRMT9B, TRPC3, TRPC5, TSC22D1, TSNARE1, TSPAN6, TTC38, TTC9, TUBB, TULP4, TVP23C-CDRT4, TXLNG, TYW5, U2SURP, UBE3B, UBXN4, UCK2, UMPS, UNC5B, UNC80, UPF3A, UQCRQ, URGCP-MRPS24, USB1, USP2, USP27X, USP51, UTP25, VANGL2, VCAN, VDR, VGLL2, VMA12, VNN1, VSTM2B, VXN, WASF2, WASHC4, WDHD1, WDR1, WIPF3, WLS, WNT2B, WWOX, XIRP1, XKR4, XKR5, XKRX, XPO5, XRCC3, YBX2, YDJC, YPEL4, ZBTB20, ZBTB39, ZC3H12A, ZCWPW1, ZDHHC16, ZER1, ZFHX4, ZG16, ZIC5, ZKSCAN4, ZNF134, ZNF185, ZNF251, ZNF320, ZNF329, ZNF33B, ZNF346, ZNF365, ZNF416, ZNF418, ZNF436, ZNF488, ZNF540, ZNF557, ZNF597, ZNF619, ZNF629, ZNF652, ZNF664, ZNF703, ZNF714, ZNF737, ZNF765, ZNF776, ZNF814, ZNF829, ZNF90, ZSCAN29

Column: 41598_2021_84350_MOESM7_ESM.xlsx-7110-Unnamed_4
Caption: miRNAs from Table 3. Target genes of these miRNAs are provided as Supplementary Tables **2a**  Supplementary Table 2a
Genes (800): ABL2, ABLIM3, ABR, ABTB3, ACTL10, ACTL6B, ACTR1A, ADAM19, ADAM22, ADAR, ADD2, ADGRB1, AGFG2, AGRN, AGT, AHDC1, AK1, AKT2, ALKBH4, ALOX15B, ANGPT1, ANKRD34A, ANKRD50, ANTXR2, AOC2, AP1S1, AP4S1, APC2, APCDD1L, APOBEC3C, ARCN1, ARHGDIG, ARHGEF1, ARHGEF40, ARID3B, ARL6IP4, ARMC5, ASIC1, ATG13, ATL2, ATN1, ATP2B2, ATP2B4, ATP5IF1, ATP8A2, ATP8B3, ATXN2L, ATXN7L3, B3GNT6, B3GNT7, B4GALT7, BAHCC1, BAK1, BANF1, BCL11B, BCL2L1, BCL2L13, BCL2L14, BCL3, BCL9L, BLOC1S3, BMF, BPNT2, BRD2, BSN, C12orf43, C14orf132, C17orf100, C1QB, C1QC, C1QTNF8, C1orf159, C20orf203, C21orf58, C4orf46, C5AR1, C6orf89, CABP2, CABP7, CACNA1C, CACNG6, CALHM5, CAMK2A, CAMK2G, CAPN6, CARD10, CARD9, CARMIL1, CASP2, CBLN1, CBX6, CBX8, CBY1, CCDC13, CCDC186, CCDC81, CCDC97, CCL25, CCND2, CD209, CD27, CD276, CD2BP2, CD34, CDC14B, CDC25A, CDC42EP1, CDC42SE1, CDH4, CDK12, CDK5R2, CDKN1A, CDSN, CELF3, CELF5, CELSR1, CELSR3, CENPX, CEP170B, CEP41, CETN1, CFAP157, CHL1, CHRD, CIC, CISD3, CITED2, CLDN6, CLEC4M, CLEC9A, CLIP3, CNBP, CNIH2, CNIH4, CNNM1, CNPY2, COG8, COL11A2, COL5A3, COPE, COPS8, COX10, CPEB1, CPLANE2, CPLX2, CPNE2, CRABP1, CREB3L1, CREB3L2, CREB3L3, CRELD1, CRTC1, CSF1R, CST2, CST3, CST4, CSTA, CTCFL, CTNS, CUX1, CYB5R3, CYP26B1, CYP2W1, CYP3A7, CYP4A11, CYTH2, CYTH4, DAGLA, DBT, DCAF7, DCAF8, DCP1A, DDAH1, DDR1, DDR2, DEFB118, DERL3, DESI1, DGKG, DHX8, DIAPH2, DIO3, DIP2A, DIRAS1, DLK1, DLX4, DMPK, DMTN, DNAAF3, DNAJB5, DND1, DNTTIP1, DOK3, DPY19L1, DPYSL5, DSEL, DTNA, DUOXA1, DVL3, EBF1, EFHD2, EFNA5, EFNB1, EGFR, EIF2AK2, EIF5AL1, ELAVL3, ELAVL4, ELMOD3, ENO2, EPHB2, EPHX1, EPOP, ERCC1, ERG, EXOSC5, F8, FAAH, FAM131A, FAM153A, FAM222A, FAM50B, FAM78A, FAS, FAXC, FBLIM1, FBXL16, FCGR3B, FCRL4, FCRL5, FCRL6, FIBCD1, FIGNL2, FIZ1, FNBP1, FOSB, FOSL1, FOXA2, FOXH1, FOXO6, FOXP4, FSCN3, FXR2, FZD2, G6PC1, GAB4, GABRA3, GCGR, GFAP, GFOD2, GGA1, GIGYF1, GIT1, GJB4, GLS, GNAL, GNAO1, GNG4, GNG7, GPR3, GPR62, GRAMD2A, GRIK3, GRIN3A, GRK2, GRM4, GSDMA, GSTM3, GSTM4, GTPBP1, GYS1, HAPLN4, HAS3, HBEGF, HCN2, HEATR1, HECTD3, HIP1, HIRIP3, HIVEP3, HLA-A, HMGA1, HNRNPAB, HOXA7, HOXA9, HOXB3, HOXB5, HOXC10, HPS5, HRK, HSD11B2, HSF1, HSPB6, HYOU1, ICAM5, IDUA, IFNLR1, IFT80, IGF2, IGFBP3, IGFBP5, IHH, IKZF1, IL12RB1, IL16, IL33R, ILRUN, IQSEC2, IRAK2, IRAK4, IRF2BPL, IRGQ, ISLR2, ITGA11, ITPRIP, JAK3, KAT2A, KCNAB2, KCNC3, KCNE5, KCNH1, KCNIP3, KCNK3, KCNQ2, KCTD12, KCTD7, KDM4D, KDM5B, KDM6B, KIAA0232, KIF1A, KIF21B, KLC2, KLF12, KLF16, KLHDC8A, KLK12, KMT2B, KMT2D, KMT5A, KMT5C, KRT14, KRTAP3-3, KSR2, KYAT1, LAD1, LAMTOR1, LARP4, LASP1, LCN15, LDB1, LEF1, LHFPL1, LHX6, LIG3, LILRA2, LIMK1, LIN28A, LIN7C, LMX1B, LPCAT3, LRP1, LRRC14, LRRC46, LRTOMT, LSM4, LYNX1, LYPLA2, LYSMD3, LZIC, LZTS3, MACF1, MAF, MAG, MAGEB2, MAOA, MAP3K3, MAPK12, MAPK14, MAPT, MAST3, MATN1, MBD6, MCU, MECP2, MED26, MED9, MEF2D, MEX3A, MFGE8, MFN2, MICU1, MID1IP1, MIER1, MIER2, MIOX, MISP, MISP3, MKI67, MKNK1, MKNK2, MMP15, MNT, MOSPD2, MRGBP, MROH6, MS4A15, MSN, MSR1, MSRB1, MTCL2, MUCL3, MYH14, MYOG, MYORG, NAALADL2, NACC1, NAPA, NATD1, NAV1, NCKIPSD, NCSTN, NDFIP1, NECTIN1, NECTIN2, NECTIN4, NEURL1B, NEXMIF, NFIA, NFIC, NFIX, NGFR, NIBAN2, NIPAL3, NIPSNAP3B, NIT1, NLGN4X, NLN, NOVA2, NOX1, NPEPPS, NPM2, NR4A1, NSF, NSL1, NSMF, NTNG1, NTSR1, NUDT14, NUDT16, NUFIP2, NUMBL, NUP188, NUP210, NWD1, NXNL1, OAF, OAS2, OGFOD3, OLFM2, OLIG3, OPA3, OSBPL5, OSBPL7, OTUB1, P2RX1, P2RY13, P2RY2, P3H1, PABPC1L2A, PABPC1L2B, PACS1, PADI1, PADI2, PAF1, PAQR6, PAX2, PAX5, PAX7, PCDHGA12, PCGF2, PCNX4, PCYT1B, PDE10A, PDE4A, PDF, PDLIM7, PEAK1, PHB2, PHC2, PHF12, PHOSPHO1, PHTF2, PIGG, PIGU, PIK3R5, PIN1, PIP4K2C, PIP5K1A, PITPNM2, PKD1L2, PLD3, PLEKHB1, PLEKHG4B, PLEKHG5, PLEKHM1, PLVAP, PLXNA4, PML, PMS2, PODN, POLR2F, POU2F1, PPARGC1A, PPFIBP2, PPM1A, PPM1F, PPP6R1, PRAF2, PRDM11, PRKAB1, PRKACA, PRKAG3, PRKCA, PRKCB, PRKCG, PRKCSH, PRODH, PRR18, PRRT1, PSD, PSD4, PSMC3IP, PSMC4, PTCH1, PTGES2, PTPRCAP, PTPRD, PTPRU, PUS10, PYGO2, RAB15, RAB18, RAB1B, RAB2A, RAB36, RAB37, RAB3A, RAB5B, RAB6B, RALGPS1, RALY, RAP1GAP2, RARA, RASD2, RASL10B, RASSF2, RBM25, RBM3, RBMS2, RBPJ, RC3H1, RCE1, RCN3, RD3, RELB, RET, RGMA, RGR, RHOBTB2, RIMS4, RIN3, RNASE11, RND2, RNF34, RNF44, RPH3AL, RPL27A, RPP14, RPP25, RPUSD1, RRP7A, RSPH4A, RSPO4, RTL10, RUNX3, RYR1, S100A1, SAMD10, SASH1, SC5D, SCAMP2, SCAMP4, SCAMP5, SCN5A, SCRT1, SCRT2, SDC3, SDK1, SDK2, SECISBP2L, SEMA4C, SEMA4G, SEMA6A, SEPTIN9, SERPINH1, SESN2, SETD1A, SF3B4, SFRP1, SFTPB, SH3PXD2A, SHB, SHISA4, SHISA7, SHISAL1, SIAH3, SIPA1L3, SKI, SKIDA1, SLC13A1, SLC13A3, SLC24A2, SLC25A22, SLC25A23, SLC25A4, SLC25A47, SLC29A3, SLC38A12, SLC43A2, SLC45A3, SLC46A2, SLC48A1, SLC6A17, SLC6A8, SLC7A1, SLC7A8, SLC8A2, SLFN11, SMARCC2, SMARCD1, SMC1A, SMYD5, SNAI1, SNAP25, SNX21, SNX27, SORBS3, SOX12, SOX3, SOX4, SOX6, SP7, SPATA12, SPIRE1, SPNS2, SPRED3, SPRR1B, SPRY4, SPTBN4, SRCAP, SSC5D, SSTR5, ST3GAL4, STAC2, STARD8, STC1, STK35, STK39, STK40, STN1, STRADA, STRBP, STUM, STX1B, SUB1, SUSD6, SYNGAP1, SYT5, TAF3, TAOK1, TBC1D24, TBC1D25, TBC1D3, TBC1D30, TBC1D3C, TBC1D3D, TBC1D3E, TBC1D3F, TBC1D3G, TBC1D3H, TBC1D3I, TBC1D3K, TBC1D3L, TBKBP1, TBX6, TEDDM1, TERT, TFAP2B, TFAP2C, TFCP2L1, TFEB, TGFBRAP1, TGM2, THBD, THEMIS2, TIPE2, TLCD3B, TLDC2, TLE3, TLE4, TLNRD1, TMCC3, TMEM107, TMEM127, TMEM201, TMEM51, TMEM72, TMEM80, TNRC18, TNS1, TNS4, TOR1A, TP53, TPBGL, TPM3, TRAK1, TRH, TRIM10, TRIM3, TRIM58, TRIM62, TRIP10, TRMT61A, TSC22D4, TSHR, TSHZ2, TSLIG3B, TSPAN9, TSSK1B, TTC14, TTC9, TUBB4A, TUSC2, TXLNG, TXNL4B, U2AF1L4, UBP1, UBTF, UNC13A, UNC45B, UNC5B, UPK2, USB1, USP34, VANGL2, VDR, VPS13D, VPS26B, VSTM4, WDHD1, WDR33, WDR48, WDR6, WDR77, WHRN, WNT3, WNT7B, YWHAH, ZBTB18, ZBTB46, ZBTB47, ZBTB7A, ZBTB7B, ZC3H7B, ZFAT, ZFHX3, ZFR2, ZKSCAN1, ZKSCAN8, ZMIZ1, ZNF124, ZNF19, ZNF195, ZNF324, ZNF324B, ZNF37A, ZNF384, ZNF385A, ZNF396, ZNF436, ZNF512B, ZNF609, ZNF618, ZNF678, ZNF704, ZNF74, ZNF784, ZNF831, ZSWIM4

Column: 41598_2021_84350_MOESM9_ESM.xlsx-143-Unnamed_4
Caption: Regarding **c**  Supplementary Table 2c
Genes (731): A1CF, AAK1, ABCA1, ABHD14A, ABHD15, ABHD17B, ABHD18, ABHD2, ABL2, ADAMTSL1, ADD3, AFF1, AFG1L, AFG2B, AHCYL1, AIPL1, AIRE, AK4, AKAP13, AKAP6, ALB, ALDH1L2, ALS2, AMER2, AMMECR1, AMOTL1, ANAPC16, ANKRD12, ANKRD28, ANKS6, ANXA3, AOC2, AP1S3, AP2B1, APPL2, ARFGAP3, ARHGAP18, ARHGAP26, ARHGAP9, ARHGEF26, ARID3B, ASAP3, ASB4, ASH1L, ASIC2, ATG10, ATG2B, ATP10A, ATP10B, ATP11C, ATP13A4, ATP6V1A, ATP8A2, AZGP1, B9D1, BAAT, BAG1, BAG3, BATF2, BBS9, BCL2, BCL2L13, BCORL1, BDH2, BEND6, BICD1, BIRC3, BLOC1S5, BMPR1A, BPTF, BRD2, BTLA, C12orf76, C1RL, C1orf162, C1orf74, C6orf136, C6orf62, CA2, CA8, CACHD1, CACNA1A, CACNA1C, CACNA1E, CACUL1, CADM1, CALN1, CAMK1D, CAMK2A, CAMK4, CAPRIN1, CASP8, CBFB, CBL, CBX5, CCDC110, CCDC169-SOHLH2, CCDC40, CCDC93, CCDC97, CCN2, CCP110, CD177, CD84, CD93, CDC42BPA, CDH11, CDK1, CDK12, CDKL3, CFAP44, CFAP65, CHKA, CHST10, CIRSR, CIT, CLDN22, CLEC12B, CLSPN, CLTRN, CMPK1, CNNM3, CNOT4, CNTD1, COL1A1, COL21A1, COL24A1, COL25A1, COL5A3, COL6A5, COMMD2, COPS2, COPS9, CORIN, CORO2B, COX20, CPB2, CPD, CPLX2, CREB5, CREBZF, CRELD1, CRLF3, CSNK1G3, CSNK2A1, CTBP2, CTNNA3, CXorf38, CYFIP2, CYP2C9, DAPK1, DCAF5, DCAKD, DCLK1, DCSTAMP, DCTN5, DCUN1D1, DDAH1, DEFA3, DEFA6, DEGS1, DENND1B, DENND2C, DHX37, DIP2B, DISC1, DLG3, DLK1, DMBX1, DMTF1, DNAJB1, DNAJC11, DNMT3A, DPP10, DQX1, DSG1, DSTYK, DUT, DUXA, EAPP, EBF1, EDA2R, EFS, EGLN1, EIF2AK3, ELK4, ELMOD1, EME1, ENO4, ENTPD3, ENTPD5, ENY2, EPB41L4A, EPB41L5, EPM2AIP1, ERBB3, ERC1, ERCC6, ESRRG, ETV1, ETV3, ETV6, EXOC6B, EYA2, FADS6, FAM111A, FAM117A, FAM163A, FAM168A, FAM241A, FAR1, FBXO46, FGD4, FGD6, FGF1, FGF9, FHDC1, FHIT, FLYWCH1, FMN1, FMNL3, FN1, FNDC1, FNDC3B, FNDC5, FOSL2, FOXO1, FREM1, FRMD5, FRS2, FSCN1, FTSJ1, FXYD3, GABARAPL1, GALNT17, GALNT7, GATM, GDF10, GID8, GIGYF2, GLI3, GMFB, GNAQ, GNB5, GNL3, GNS, GOLM1, GOT1, GPD2, GPR15, GPR180, GPR26, GPR83, GPSM3, GRHL2, GUCY1A2, GXYLT1, HAPLN4, HBS1L, HDX, HECTD1, HEG1, HERC4, HIPK2, HK2, HLA-DOA, HLA-DPB1, HMBS, HOGA1, HOXA5, HRH4, HS3ST3B1, HTR2B, HTR2C, HTR3A, HTR7, HYOU1, IAPP, IFIT3, IFNA16, IGFBP3, IGFBP5, IGFL1, IKZF2, IL13RA1, IL16, IL18, IL2RA, IL36G, IMP4, INO80D, INSYN2A, IRX6, ITGA6, ITGB8, ITM2B, JAKMIP2, JAML, JOSD1, KAT6A, KCMF1, KCNB1, KCNC1, KCND1, KCNK10, KCNN3, KCNS2, KCNU1, KIAA0408, KIF3B, KLB, KLC2, KLF12, KLF5, KLHDC10, KMT2B, KRAS, KRT80, KRTAP1-1, KSR2, LAMP2, LARP1, LARP4, LASP1, LBH, LHFPL5, LIFR, LIMK1, LMCD1, LMNB2, LMO4, LMO7, LNPK, LPAR2, LRBA, LRIT3, LRP12, LRRC27, LRRC3B, LRRC8B, LRRN2, LTBP2, MAB21L1, MAF, MAGI3, MAP1B, MAP3K20, MAP3K7, MAP7D3, MAPDA, MAPK1, MAPK7, MASP1, MBOAT2, MCF2, MED26, MEDAG, MEX3C, MFSD6, MFSD6L, MGARP, MGP, MIX23, MLLT10, MLLT3, MOGS, MORC2, MRO, MRTFB, MSI2, MTCL3, MTMR1, MTMR3, MYADM, MYBL2, MYO1E, MYO3A, MYO5A, MYO6, MYORG, N4BP2L1, NAA30, NCBP1, NCKAP5, NCOA7, NDFIP1, NDUFA10, NECAP1, NEIL2, NEK5, NEK9, NETO1, NEURL1, NEXMIF, NFASC, NFAT5, NFATC1, NFATC2, NFIA, NFIC, NFXL1, NKTR, NME6, NOVA1, NOVA2, NPL, NPR3, NPTX1, NRAS, NRSN1, NSD2, NUAK2, NUDT10, NUDT16, NUMB, NXF1, OTUD4, P2RY14, PACRGL, PACS1, PAG1, PAGR1, PALM2AKAP2, PAN3, PAPOLB, PATJ, PATL1, PC, PCDH15, PCMT1, PDE11A, PDE5A, PDIA6, PDP2, PDPR, PGLYRP4, PGPEP1, PHC3, PHF6, PHKG2, PHTF2, PHYKPL, PIAS2, PIK3CG, PLAC8, PLAGL2, PLCH1, PLEKHG2, PLEKHG7, PLIN1, PLPBP, POFUT4, POLDIP3, POLH, POU2F1, POU2F3, PPM1B, PPM1E, PPM1M, PPP1R9B, PRDM9, PRG2, PRKCE, PRKX, PRR27, PRTG, PSEN1, PSG1, PSG4, PSG7, PSG8, PSMB11, PSME4, PTBP3, PTCH1, PTGIR, PTPN2, PTPN23, PTPN4, PTPRB, PTPRT, PTTG1IP, PUS10, QKI, QRSL1, QTGAL, RAB11FIP1, RAB11FIP4, RAB2A, RAB7A, RAD23B, RAD51B, RAD51D, RALBP1, RASGEF1B, RASGRF2, RB1, RBL1, RBM17, RBM24, RBM27, RECQL5, REEP3, REL, RIC3, RICTOR, RIMS3, RIN2, RIT1, RMND1, RMND5A, RND2, RNF114, RNF152, RNF170, RNF24, RNF6, RPP30, RRM2B, RSRC2, RWDD4, SAMD8, SC5D, SCAMP4, SCN4B, SCUBE2, SEC14L4, SECISBP2L, SELENOI, SELL, SEMA5A, SERPINE1, SETBP1, SFXN1, SH2D4B, SH3PXD2A, SHISA7, SIDT1, SIKE1, SINHCAF, SIRT5, SIX4, SKP1, SLC16A2, SLC16A7, SLC1A2, SLC25A15, SLC30A8, SLC35F1, SLC38A2, SLC38A7, SLC39A10, SLC39A11, SLC39A3, SLC41A1, SLC4A8, SLC5A3, SLC6A11, SLC7A11, SLC9A8, SMNDC1, SMURF1, SNX27, SOBP, SOD2, SOHLH2, SOX6, SP7, SPATA12, SPTBN1, SRD5A1, SRSF11, SRSF8, SSBP2, SSH2, ST8SIA3, ST8SIA4, STAC, STARD4, STAT5A, STK16, STOX2, STRN3, SUCNR1, SULT1E1, SUSD2, SV2C, SVIL, SVOP, SYNCRIP, SYNJ2BP, SYT10, SYT11, SYT3, TAF1, TAF12, TAF1L, TAF4B, TANC2, TAOK2, TAPBP, TARDBP, TBL1XR1, TCEAL8, TCEAL9, TCF20, TCF7, TECRL, TENT4B, TET1, TET2, TEX35, TFF3, TGM2, THEM4, THRB, THSD7A, TIGD5, TIPE3, TM2D2, TMEM121, TMEM132D, TMEM167B, TMEM178B, TMEM185A, TMEM242, TMEM41B, TMEM69, TMEM74, TMOD2, TMPRSS3, TMX4, TNFRSF10D, TNFSF8, TNPO2, TNS3, TOB2, TOR1AIP2, TP53RK, TPM3, TPM4, TRANK1, TRAPPC8, TRIM67, TRPC5, TRPS1, TSC22D3, TSHR, TSKU, TSPAN13, TTC19, TTC39C, TTF2, TTI2, TTN, TTPA, TTPAL, TTYH3, TUB, TVP23C, TXLNB, UBE2E1, UBE2E2, UBE2E3, UBXN2B, UNC5A, UNC5C, UNC80, UPF1, UPF2, UPRT, USP14, USP18, USP24, USP40, USP45, USP46, USP54, UTP18, UTP25, VAMP7, VAPB, VASH1, VAX1, VGLL3, VHL, VPS37A, VSTM2A, WASF3, WDR7, WDR87, WDR91, WIPF2, WNK4, WNT3, WNT9B, WWC2, WWC3, XAF1, XK, XPO5, YIF1B, YPEL5, ZBED8L, ZBTB20, ZBTB41, ZBTB44, ZC4H2, ZDHHC2, ZDHHC9, ZFP30, ZFP82, ZIM3, ZKSCAN1, ZMYND11, ZNF148, ZNF182, ZNF200, ZNF275, ZNF322, ZNF460, ZNF514, ZNF526, ZNF570, ZNF578, ZNF583, ZNF599, ZNF618, ZNF701, ZSCAN20, ZWILCH

Column: 41598_2021_84350_MOESM9_ESM.xlsx-145-Unnamed_4
Caption: Regarding **c**  Supplementary Table 2c
Genes (905): AARS1, ABCA1, ABCB10, ABCC1, ABCE1, ABHD17B, ABHD17C, ABL2, ABR, ABRACL, ACAD8, ACBD5, ACSL4, ACTB, ACTG1, ACTR2, ACVR1B, ACVR2A, ADAM17, ADAM19, ADAM28, ADAMTS5, ADCYAP1, ADD3, ADGRF1, ADI1, ADPGK, ADRA1A, ADRA2B, AGFG1, AGMAT, AKAP12, AKAP9, AKR1B1, AKR1D1, AKT3, ALDH5A1, ALG10, ALS2, ANGPT2, ANGPT4, ANKFY1, ANKRD12, ANKRD28, ANO6, ANTXR2, AP1G1, AP2B1, AP3S1, APAF1, APLF, APPBP2, APPL1, AQP4, AR, ARAP2, AREL1, ARF6, ARHGAP17, ARHGAP21, ARHGAP28, ARHGAP29, ARHGAP5, ARHGAP6, ARIH1, ARL11, ARL5B, ARL6IP5, ARPC5, ASAP2, ASPHD2, ATF1, ATF6, ATOSA, ATP1A2, ATP1B4, ATP8A1, ATP8B4, ATXN2, ATXN7L1, B3GLCT, B4GALNT2, BAAT, BACH2, BBOF1, BCL10, BCR, BICC1, BIRC2, BLOC1S6, BLTP3A, BMP3, BNIP3, BRCC3, BRWD3, BTG1, BZW1, C11orf58, C12orf76, C1orf56, C2CD4A, C2CD5, C4orf17, C5AR1, C5orf15, CABLES1, CABP1, CABP4, CACHD1, CACNA1D, CACNB2, CAMK1D, CAMK2D, CAMKK1, CAMSAP2, CAPRIN1, CAPZB, CARD8, CARMIL1, CASP2, CASZ1, CAV2, CBFB, CCDC107, CCDC148, CCDC25, CCDC28A, CCDC39, CCDC59, CCDC62, CCER1, CCL28, CCN1, CCNG2, CCNL1, CCNT1, CD109, CD1D, CD93, CDC14B, CDC37L1, CDCA3, CDK14, CDK15, CDK6, CDR2L, CDY1, CDY1B, CELSR1, CFAP97, CFTR, CHAC2, CHCHD3, CHP1, CITED2, CLASP2, CLCN2, CLCN3, CLCN5, CLIP1, CLK4, CLMN, CLN8, CLOCK, CMBL, CMTM8, CNDP2, CNEP1R1, CNOT6L, CNTLN, CNTN4, COL11A1, COL6A5, COLQ, COMMD5, COMMD9, CORO2B, COX4I1, COXFA4, CPEB1, CPNE8, CPSF6, CRB1, CREB3L2, CREB5, CRISPLD2, CRKL, CRLS1, CRTC1, CRYBG1, CSMD3, CSN2, CSRNP2, CTNNBIP1, CTNND1, CUL5, CWC22, DAB2, DACH1, DALRD3, DARS1, DAW1, DCLRE1C, DDC, DDX17, DDX21, DDX31, DDX46, DDX54, DENND10, DENND4B, DENND5B, DERL2, DHTKD1, DHX15, DLC1, DLG4, DLGAP1, DLX6, DNAJB11, DNAL1, DOCK9, DOK6, DSEL, DTX4, DTYMK, DUOXA1, DUSP15, DUSP6, DYRK1A, EAPP, EBF1, EBF3, ECE1, ECHDC1, EEA1, EFNB3, EIF2AK1, EIF4EBP2, EIF5, ELK4, ELL2, ELMO1, ELOVL7, ELP1, EMILIN2, EML4, EML5, ENKUR, EPB41L4A, EPB41L5, EPHA4, EPN3, EPS15, ERBB4, ERF, ERG, ERLIN1, ESCO2, ETNK1, ETS1, EVI2A, EXOC2, EXOC5, EXOC8, EYA4, EYS, FAAH2, FAHD1, FAM107B, FAM110C, FAM135A, FAM174B, FAM222B, FAM3C, FAM47E-STBD1, FARP1, FBXL3, FBXO28, FBXO34, FBXO40, FBXO9, FER, FGD6, FKBP3, FLI1, FLNB, FLRT3, FLT1, FMNL2, FN1, FNDC3A, FNDC3B, FOXD4, FOXD4L1, FOXE1, FOXO1, FREM1, FRMD3, FRYL, FSCN1, FZD4, FZD6, G3BP1, GABARAPL1, GABARAPL2, GABRA4, GADL1, GALNT1, GALNT14, GARRE1, GAS2, GCC2, GCLM, GCSH, GFRA1, GGT7, GIT1, GJA3, GLG1, GLIS1, GLIS3, GMFB, GOLM1, GPATCH8, GPBP1, GPD2, GPHA2, GPR137C, GPR180, GPRC5A, GRB10, GRIK4, H2AX, H2BC18, HDDC3, HECTD1, HECW2, HELB, HEPHL1, HEY1, HHEX, HIC2, HIPK2, HIPK3, HLA-DOA, HMGCLL1, HMGN1, HNRNPH2, HOXA5, HS3ST4, HS6ST1, HTATSF1, HTR2A, HYCC1, IFI30, IFNGR2, IFT56, IGF1R, IGFBPL1, IGSF5, IKZF2, IL18R1, IL33, INO80, IPMK, IPO7, IRAK1BP1, IRAK2, IRS1, ITGB8, ITLN2, ITPR2, ITPRIPL2, IVNS1ABP, IYD, JPH1, KANK2, KATNBL1, KAZALD1, KBTBD8, KCNA1, KCNA4, KCNA6, KCNK1, KCNK10, KCNK9, KCNMA1, KCNN3, KDM2B, KDM6A, KDM7A, KIAA0319L, KIAA0930, KIAA1549L, KIF21A, KIF3A, KLF5, KLHL11, KLHL15, KLHL18, KLHL28, KRTAP5-8, KYAT3, LAMP2, LAMTOR3, LARP4B, LASP1, LDLRAD3, LENG8, LHFPL2, LLPH, LMBRD2, LNPK, LOX, LPIN2, LRAT, LRCH2, LRP2, LRP6, LRRC8B, LSAMP, LYPD5, LYVE1, M1AP, MACC1, MAGI2, MAK16, MAP2K4, MAP3K1, MAP3K11, MAP3K13, MAP4K2, MAP4K4, MAPK4, MAPK8, MAPK9, MBTD1, MCPH1, MDFI, MDFIC, MDM2, MED13, MED21, MEIOC, MEST, MKX, MMP16, MMP19, MON2, MOSMO, MPEG1, MPLKIP, MPZL1, MPZL2, MRC1, MRGBP, MRTFB, MS4A6A, MTDH, MTF1, MTR, MTURN, MTX3, MYCN, MYL12A, MYL12B, MYO1D, MYO5A, MYO6, MYRF, MYSM1, MZT1, NAA15, NAA25, NAA30, NAA40, NAA50, NAIP, NAP1L1, NAV3, NCSTN, NDFIP2, NDUFC2, NECTIN1, NECTIN3, NEDD4L, NEDD9, NEGR1, NET1, NETO1, NFIA, NFKBIZ, NIN, NINL, NIPAL4, NOTO, NR4A2, NRARP, NRAS, NRCAM, NSUN4, NTN4, NTRK2, NUAK1, NUDT1, NUDT21, NUDT3, NUDT4, NUFIP2, ODAD4, OGT, ONECUT2, ORC4, OS9, OSBPL1A, OTOR, P3H2, PACC1, PAFAH1B2, PAK1, PAK5, PALS1, PAN2, PAPLN, PAPSS2, PARP8, PAXBP1, PBK, PBX3, PCBD2, PCBP4, PCDH10, PCSK5, PDCD2, PDCD4, PDE12, PDE4B, PDGFD, PDXK, PEX2, PFN4, PGAP4, PHACTR2, PHACTR4, PHF20L1, PHLDB2, PHRF1, PIAS2, PIGF, PIKFYVE, PLA2G4A, PLA2R1, PLAGL1, PLCE1, PLCL2, PLEKHG7, PLXDC2, PLXNA2, PLXNA4, PLXND1, PMP22, PODXL, POGZ, POTEM, PPIP5K2, PPP1R9A, PPP2R3A, PPP3CA, PPP3R2, PPP4R2, PPP6C, PRCP, PRDM1, PRDM2, PRELID3B, PRKD3, PRKDC, PRKX, PRLR, PRPF38A, PRPSAP2, PSAT1, PSD3, PSIP1, PTBP3, PTGFR, PTGR2, PTGR3, PTP4A2, PTPN12, PTPN3, PURA, PXN, PYROXD1, QKI, QSER1, R3HDM2, RAB11FIP1, RAB11FIP4, RAB14, RAB3IP, RAB5C, RAD18, RAD51B, RANBP2, RAPGEF2, RAPH1, RASA1, RASA2, RASSF2, RASSF5, RBM20, RBM3, RBM47, RBPMS, RC3H1, RCAN3, RCBTB1, RCN1, RER1, RETREG2, REV3L, RFX3, RGPD3, RGPD4, RGS7, RIMS1, RIN2, RINT1, RLIM, RNASE11, RNF170, RNF186, RNF207, RNF216, RNF24, RPA1, RPE, RPL36A-HNRNPH2, RPL7L1, RPRD1A, RPS10-NUDT3, RPS6KB1, RREB1, RRP7A, RSPO1, RTKN, RUNX3, SACM1L, SAP30L, SAXO6, SBF2, SCAMP3, SCLT1, SCN2A, SCN3A, SEL1L3, SELENOI, SEM1, SEMA3A, SEMA5A, SEMA6A, SENP2, SERINC4, SERINC5, SERP1, SERPINE1, SERTM1, SET, SH2D4A, SH2D5, SH3BGRL2, SHTN1, SIRPA, SIX4, SKP1, SLC11A2, SLC16A1, SLC16A2, SLC1A2, SLC24A4, SLC25A25, SLC25A30, SLC25A31, SLC25A36, SLC25A46, SLC26A2, SLC27A1, SLC30A9, SLC35B3, SLC35D1, SLC35E1, SLC38A11, SLC38A2, SLC4A5, SLC5A12, SLC5A6, SLC7A1, SLC7A2, SLC7A8, SLC8A3, SLITRK4, SLITRK6, SLN, SMAD1, SMAD2, SMAD3, SMAD4, SMAD5, SMCR8, SMIM18, SNED1, SNRNP48, SNTB1, SNTB2, SNX24, SNX27, SNX8, SOCS7, SORCS1, SORCS3, SOS2, SOX11, SOX9, SP3, SPAG17, SPATS2, SPMIP9, SPOP, SPSB4, SPTLC2, SRD5A2, SRGAP1, SRGAP2, SRGAP2B, SRGAP2C, SRGAP3, SRPRB, SRSF10, SS18, SSBP3, SSH2, ST6GALNAC3, STAM, STEAP2, STIM2, STK38L, STMP1, STXBP5L, SUCLG1, SUCO, SUN1, SYNE3, SYNJ1, TAFA2, TAGLN2, TAOK1, TARS2, TARS3, TAT, TBC1D12, TBC1D14, TBC1D15, TBC1D22B, TBC1D2B, TBPL1, TDRD6, TECPR2, TENM1, TENT2, TENT4B, TENT5C, TET2, TFEC, TGFB2, TGFBR1, TGFBR2, TGFBRAP1, TIAM1, TLL1, TLN2, TM9SF4, TMEM135, TMEM139, TMEM167A, TMEM178A, TMEM184A, TMEM215, TMEM33, TMEM65, TMEM9B, TMOD1, TMOD2, TMOD3, TMPRSS11B, TNFRSF11B, TNPO1, TP53BP1, TPM3, TPM4, TPR, TPT1, TRAF6, TRAM1, TRIM2, TRIM44, TRIO, TRMT2B, TRPC6, TSPAN6, TST, TTC14, TTC4, TULP4, TWIST2, U2AF2, UBA6, UBASH3A, UBE2B, UBE2G2, UBE2W, UBN2, UBR7, UBXN4, UFM1, UHMK1, UHRF1, UMODL1, UNC119B, UNC5D, UNG, USP3, USP31, USP32, USP37, USP46, UVRAG, UXS1, VAPA, VASN, VCF1, VEZF1, VLDLR, VMA21, VPS26A, VPS35, VPS41, VPS54, VWA5A, WDR17, WDR20, WDR33, WWC2, XIRP1, XIRP2, XRN1, YES1, YTHDC1, YTHDF2, YWHAG, ZBTB10, ZBTB2, ZBTB20, ZBTB33, ZBTB46, ZBTB6, ZC2HC1C, ZDHHC15, ZDHHC2, ZDHHC9, ZFHX4, ZFP36, ZFP90, ZFPM2, ZFYVE1, ZFYVE26, ZFYVE9, ZHX2, ZIC2, ZKSCAN2, ZMYM5, ZNF114, ZNF329, ZNF331, ZNF385B, ZNF396, ZNF398, ZNF426, ZNF436, ZNF451, ZNF512B, ZNF516, ZNF521, ZNF543, ZNF546, ZNF550, ZNF605, ZNF626, ZNF704, ZNF705A, ZNF705D, ZNF711, ZNRF2, ZRANB3
